Paper: PMC3490867
Source: Rummagene, which extracts columns of genes from supplementary tables. Genes are given as human symbols even where the study used another organism, and not in the table's order.

Column: pone.0048607.s004.xlsx-Feuil1-Unnamed_0
Caption: 44 SNPs were identified in the 3′-UTRs of 25 genes in the SLA region (**Table S3**)  SNPs identified in the SLA gene complex using a RNA-Seq data collection from different tissues. The “Y” indicates a SNP passing the identification filters.(XLSX)  Click here for additional data file
Genes (15): DDR1, TAP1, MRPS18B, RNF39, GPSM3, ATF6B, PRR3, HSPA1A, IER3, ABCF1, PSMB9, TRIM26, PBX2, PPP1R10, CYP21A2

Column: pone.0048607.s007.xlsx-Feuil1-Unnamed_1
Caption: Accession numbers of the eight known SNPs within 3′-UTRs of genes of the SLA region retrieved from dbSNP database.(XLSX)  Click here for additional data file
Genes (5): C2, RNF5, COL11A2, TNF, UBD

Column: pone.0048607.s005.xlsx-Feuil1-Unnamed_1
Caption: potentially altering miRNA binding in a total of 19 genes of the SLA region (**Table S4**)  List of created and disrupted miRNA target sites in the SLA region predicted from RNA-Seq data. Target sites conserved in humans are marked by #. Target sites with perturbed but not disrupted structure are designated by (s).(XLSX)  Click here for additional data file
Genes (11): ATF6B, TAP1, TRIM26, DDR1, ABCF1, PBX2, PPP1R10, MRPS18B, CYP21A2, HSPA1A, RNF5
